Paper: PMC8245677
Source: Rummagene, which extracts columns of genes from supplementary tables. Genes are given as human symbols even where the study used another organism, and not in the table's order.

Column: Table_1.xlsx-Supplemental_Table_1-Unnamed_1
Caption: III Panels (Olink Proteomics AB, Uppsala, Sweden). Protein names and abbreviations are listed in **Supplementary Table 1**  List of cardiovascular biomarkers measured by OLINK  Click here for additional data file
Genes (70): SPON2 CCL17 HMOX1 SORT1 TNFRSF13B GLO1 THBS2 VEGFD VSIG2 CTSL PTX3 DCN CA5A IL6 ITGB1BP2 AMBP SERPINA12 SOD2 TF SLAMF7 CD4 ADM THPO PARP1 SRC NPPB CXCL1 PRELP ACE2 TNFRSF10A IL17D PAPPA KITLG ANGPT1 TNFRSF11A IL4R PGF CTRC LPL REN IDUA PRSS27 ADAMTS13 IL36R MMP7 IL16 MARCO FABP2 CEACAM8 SELPLG IKBKG IL18 TEK CD84 DECR1 IL27 MERTK CD40LG MMP12 AGRP HAO1 XCL1 STK4 IL1RN TGM2 HAVCR1 CCL3 LEP TNFRSF10B PDCD1LG2

Column: Table_1.xlsx-Supplemental_Table_1-Unnamed_5
Genes (73): GRN SPON1 COL1A1 ICAM2 CCL24 PGLYRP1 TNFRSF11B ALCAM MMP3 PRTN3 DLK1 CHI3L1 MMP2 EPHB4 SPP1 TNFSF13B CCL2 CTSD CSTB KLK6 CCL15 ANPEP MEPE GP6 TNFRSF1A CD163 CPA1 IL1R1 CPB1 CHIT1 IL17RA CCL16 MB HSPG2 PI3 SELP IL6R CASP3 RARRES2 CD93 SELE GDF15 FABP4 SCGB3A2 CDH5 TRRAP PLAUR CXCL16 TFPI PECAM1 IGFBP7 FAS AXL TNFRSF1B PON3 TREML2 TNFRSF10C CTSZ TFF3 MMP9 ITGB2 MPO AZU1 RETN SFTPD PCSK9 EGFR IL1R2 TNFRSF14 LTBR CNTN1 IGFBP1 TIMP4
